Paper: PMC12266750
Source: Rummagene, which extracts columns of genes from supplementary tables. Genes are given as human symbols even where the study used another organism, and not in the table's order.

Column: ACEL-24-e70060-s001.xlsx-S4-Unnamed_1
Genes (326): ALK, PDLIM7, HPN, CHRNA7, PDE11A, METAP1, PLK4, LTB4R, NPC1, HRH1, SCN7A, GPR17, SIRT1, AXL, FBP1, DRD4, TBXAS1, HTT, ABCG2, KIT, PLK3, TAAR1, ADA, PDE10A, RORC, PPP5C, PLK1, GSDMD, BRAF, GRIN2B, CYSLTR1, AOX1, AGER, CA1, CA11, NFKB1, SLC2A1, GABRR1, CXCL8, PTGDR2, TP53, ALOX5AP, PDE3A, MMP9, HSD17B1, IP6K2, RXFP1, ACE, SLC9A5, BACE1, NPTXR, HDAC5, IDO1, TUBA1A, GPR35, TH, USP2, SYK, OXGR1, PARP1, PTAFR, HTR1A, FLT4, NR1H4, MGLL, MT-CO2, MARK3, TTR, ZNF664, HBB, MTOR, KDR, HSD17B10, XDH, CNR2, GALR3, RAPGEF4, HIF1A, ESR1, STK17A, HMOX1, HTR3A, CA2, CTSB, HMGCR, NR1I3, FLT1, BBOX1, ADCY8, MBNL1, NLK, PNMT, ANO1, CSN2, SULT1A1, HRH4, TYR, ELANE, CXCR4, PI4KB, GFER, HTR5A, PTPN7, PDE7A, STK3, TOP1, P2RY6, GALE, PDE5A, SLC29A1, SMN1, PTGDS, TTK, AP2S1, KDM4E, COMT, GCGR, POLH, AHR, CDK9, PPP1CA, CYP1B1, HTR7, ALOX5, DDIT3, HDAC8, TPPP, PRNP, POLB, PDE3B, MAP4K4, ADORA3, SHBG, ALB, DHFR, SLC6A9, NCOA3, MME, PIK3C3, MAP4K5, CA12, GPER1, HTR6, GABBR1, CA4, NOX4, PRUNE1, GAA, CYP17A1, CHAT, AADAC, PIM1, KCNN4, TDP2, PMM2, SERPINA6, HSD17B3, THRB, CTSA, CYP8B1, F2, IDE, TST, KCNH2, GAK, CTH, PRPF19, TDP1, BTK, PTPN11, CDK5R1, P2RY12, RIPK2, ECE1, PDE2A, GMNN, ATP2A1, SLC1A1, SOAT1, GLRA1, PHOSPHO1, STK36, NT5E, SIGMAR1, ITK, CMA1, FTO, LOX, C9, SLC46A1, CDK7, SLC47A1, ABL1, PMP22, CELA2A, CYP21A2, CREBBP, ARG1, CNR1, ATIC, ALDH1A1, GRK2, PHGDH, HSD17B2, SNCA, ABCB1, HTR2B, KCNH6, FABP1, GRIN1, HRH3, SCNN1A, RAB9A, MAP2K4, MYLK, HDAC7, HPGD, BLM, P2RY1, TSHR, CTSL, ADCY1, APEX1, TRPV1, NISCH, DHODH, P2RX3, CES2, CA9, ALDOA, CIT, HMGB1, PRKDC, CA14, CASP6, HDAC6, NPSR1, NQO2, AGTR1, FTL, EPHX2, AKR1B1, TMIGD3, HRH2, TIMM10, IMPA1, GP6, LMNA, MGMT, DBH, CCKAR, CHEK2, MAPK1, MAPT, HNRNPA1, DYRK1A, CYP24A1, C5, POLI, ATG4B, CHEK1, KRAS, REN, DGKA, PIK3CG, RAD51, PIK3CA, CSF1R, MPG, MDM2, FBXO3, KLF5, TRPM8, AGTR2, EBPL, ATP4A, P2RY14, NPR1, TRPA1, TSPO, CA6, SLC22A6, THPO, TNF, FLT3, HSP90AA1, P2RX7, DPP4, MIF, RECQL, MET, GLA, TYMS, PAX8, HSP90B1, SLC19A1, FER, TIMM23, CRHR1, ACHE, ACVR1B, PHKA2, NAPRT, PI4KA, CACNA1B, NUDT1, SLC18A3, RARB, EBP, PKM, L3MBTL1, P2RY2, STAT3, LTA4H, CYP19A1, SLC22A3, MPI, TMEM97, PRKACB, PTK2B, CYP51A1, MPO, CACNA2D1, GLO1, P2RX1, PSMB1

Column: ACEL-24-e70060-s001.xlsx-S7-Supplementary_Table_S7; ACEL-24-e70060-s001.xlsx-S9-Supplementary_Table_S9
Genes (29): ADRA1A, CHRM2, HRH4, HRH1, DRD2, HTR6, HTR1B, ADRA1B, HTR1A, HTR2C, DRD4, CHRM1, CHRM3, ADRA1D, HTR7, HRH3, ADRB1, ADRA2C, DRD1, HTR4, ADRB2, HTR2A, HTR2B, CHRM4, DRD3, ADRA2B, HTR1D, CHRM5, ADRA2A
